Paper: PMC10882747 (part 2 of 2)
Source: Rummagene, which extracts columns of genes from supplementary tables. Genes are given as human symbols even where the study used another organism, and not in the table's order.

Column: 40104_2023_984_MOESM2_ESM.xlsx-S14-Unnamed_12
Genes (2056): VPS54 SCUBE3 PTGFR CREB5 SF3B6 FAR1 GNPTAB ACYP2 DTNBP1 YIPF4 PPP1R12A EIF2B3 CCBE1 CATSPER1 CRISPLD2 NEURL4 NUPR1 AGAP1 PACC1 ITPK1 MAN2C1 CRACDL TRAF3IP2 ASAH1 CC2D2B IPO11 CADPS2 KLHL35 KCTD21 CHD6 EEA1 PDGFC SLC35D2 TBC1D31 UNC80 ATL3 BAAT DLGAP2 ZBTB7C SKAP1 SLC35A3 SNX31 SCAI PTPN22 IARS2 MERTK NUGGC BICD1 HCN1 ASCC3 WWC2 IDE GORASP2 KIAA0586 C17orf67 SLC38A7 PLD1 TAOK3 NCALD STOM GRIA3 LIMA1 ATP2B4 CYP24A1 CSTPP1 TANC1 DCHS2 SLC2A13 FAF1 GOT2 TTLL9 IBTK ILRUN PRDM15 PTPA XPO4 NSMAF TMPRSS11A GABRB2 FAM120B MIB1 AVEN CACUL1 SCMH1 DHX37 MS4A13 NELL1 KCTD9 NSRP1 SYCP2 GPRC5A SLC39A11 ADAM12 FARS2 PIK3C2G STK32B LDAH MANEA PNLDC1 ADAMTS3 AFMID STAT3 ZXDC SOAT1 SWT1 PITPNM3 ASAP2 PTPRT ADAM18 PTPRE ABCC6 FAM180A ODR4 KANSL1L MTRF1 RAPGEF4 DNAH3 ATRN ITFG1 CDK18 OAS1 B4GALT6 RUSC1 EFNA5 BSPH1 KBTBD12 RPSA CFAP263 HSD17B6 OSGEPL1 PAPPA2 PTX4 RYR3 TRPM1 TUBD1 GRIK1 METTL6 KIF3B KCNJ6 SYMPK HMCN2 SMIM7 POU2F3 PBX4 NT5DC1 LCP1 WWOX BCKDHB ITGBL1 DACH1 PHAX ERI3 CCSER2 PLEKHA6 SPDYC HENMT1 SELENOI ST3GAL6 RAB40B MAD1L1 GRM7 CLDN2 RBFOX2 CDKL3 RASGRP1 RPS6KA2 PREX2 ELP4 SMC3 ANKRD13D NOD2 ADRA1B HERC5 VNN1 CPB2 PTPN21 MITF PLA2R1 MOB3B PLCE1 THSD7B GALNT17 SLC16A9 EFCAB13 LNP1 STK38 OGFRL1 OSGIN2 MRPS18C EIF3I KCNU1 MYO1H SYNJ2 TINF2 RBPJ STOX2 PRELID2 TRPM8 VPS26C CDON SUSD1 NAA60 SPAG1 FBXL2 SERPINI1 ZNF385B IQCJ ULK4 UBE2O XPO5 IL7 STAG1 SLC16A10 SLC25A21 VSTM4 CDH20 DOCK9 SPNS3 TMCC1 QTMAN MAP3K13 HPSE2 ITIH5 PIK3C2A PTPRQ TRABD2B DYRK4 GABARAPL2 MME CTNND2 SHISA9 CCDC93 ZCCHC17 TFDP2 KDM7A EPCAM TARBP1 DOK5 TRMO ABCA3 LIMD1 SLC51A NUP155 IL18 EPHB2 PRPSAP2 DLAT NR2C1 GPC4 KIF13B RAD1 ESYT2 WNK4 HNF1B CNTN1 ABCC3 SUPT16H SIK3 TNIK EFHC1 C1orf146 ALG9 BTBD7 HS6ST2 AGBL1 CNGB3 OSBPL6 CHSY3 PMFBP1 ADARB1 DRC8 ABCG2 C2CD3 ANK1 FAM117B CSMD3 CHPT1 SLC7A7 MKLN1 LONP2 SCN11A EIF4E3 PTPN13 ZNF596 SMAD9 DNPEP PTGS1 MRE11 TMEM132C PLCH1 EYA3 SLC38A4 GULP1 RHBDL2 SNX9 ATG2B SV2B LOXHD1 PTPRN2 OR6C2 DIP2B ODAD2 AUTS2 PHF8 RNF34 JAZF1 SLC6A11 ST6GALNAC5 VWF ABCC12 RACGAP1 OSBPL10 NXN AFAP1 CACNA1S SGCB USP22 SORCS1 DCDC2 DMXL1 GLP1R BANP LPP CFAP54 CLIC5 CLMB NME5 TMEM232 TMEM92 TMEM163 NEDD1 MAPT CNOT1 TRAK1 ADAM19 POP1 ITCH SLC30A5 ANKFY1 AP4S1 TNRC18 PTH2R SUGCT TG AKAP12 PIR ADGRB3 RIPOR2 KIAA1958 CATSPERE LRRC52 CYP2E1 PAK5 RC3H2 COG5 TRRAP PALS1 ATAD5 ABHD2 NKAIN2 PLEKHG1 BPNT1 MCTP2 ARB2A NXPE3 AIF1L PAWR LGR4 FTO GPHN DNM3 ANO4 SLC22A15 NTNG2 FBXO36 MGAT4A ST8SIA3 SLC25A48 EXOSC7 TATDN3 SRP68 CHST7 RIGI EYA2 PLAAT3 PLAG1 NCOR2 RUNDC3B DNAH6 CDH18 CKAP5 FBLN1 PLG XPO6 BLTP3B COL21A1 TTC3 TRIM37 NETO1 DOCK3 IRAK4 PDGFRL KCNH1 RIMBP2 BABAM2 DOP1B MLPH RASA2 SLIT3 PARM1 FBXO10 ISM1 OXR1 DKK2 DPY19L1 TAF1B RNGTT HESX1 DRC1 HECW1 AMOTL1 SNU13 STRIP2 KATNAL2 MSI2 DARS1 COL24A1 RANBP3 CTNNA3 FSD2 MAPKAP1 MAP4 PIEZO1 FBXO38 SHROOM2 PHACTR4 PPP2R3A TGIF2 C5 SCARA3 MARCHF4 CYP39A1 TENM4 C5orf47 GPD1L NRG4 DNAH11 ANGPT1 KCTD16 HIBADH UBE4A EBNA1BP2 CD109 PSTPIP2 RABEPK VPS37A DNER PPEF2 SLIT1 CA8 NPC1L1 ZCCHC7 CAMK2G MAST2 RBM38 ACER3 COL13A1 KCNN2 HPCAL4 EPHA10 ZMAT4 OAF SCLT1 FRYL DENND1B SLC35D1 NDST4 ITPR2 PRKAR1B ANKRD11 CACNB4 BLVRA POU6F2 FOXJ2 LHFPL1 PEX5L CUEDC2 SLC16A2 SDHB ADARB2 NTN1 CRPPA PPHLN1 FOXP1 PCYOX1L MYO3B TPD52 CLCC1 LRCH1 ADD3 CACNA2D1 AQP11 SYN2 PPP1R9A CCDC197 ASIP NYNRIN KLHL3 NTRK2 PRIMPOL PPP2R5E ZBTB16 CDH2 LGALS3BP CDK19 CFAP91 GLI3 TSNAXIP1 SBF2 TPCN1 LRRC20 CFAP410 CLSPN COMMD1 MAMDC2 SHPRH CREB1 PRKCQ CPSF3 MVB12B ARSB COL6A6 SLC2A12 AHCYL2 NEDD9 ZNF385D TMPO CHEK1 GRAMD2B PDE1C RTN4RL2 CDH8 MMS22L PIP4K2A ATP2B2 MGAM2 SRD5A1 FANCD2 ZNF622 LURAP1 DENND11 DST ZNF638 PLEKHA5 UPK1B LRBA SPOCK3 FRMD5 LMTK2 CAB39L MBOAT2 TUBGCP5 MAGI1 PCBP3 PRMT3 NEK11 CHMP3 MSH3 CDK15 GPR173 XKR6 EPHA4 HIPK2 CENPP ABLIM3 BORCS5 GPC6 RFFL OPA3 SNTB2 ABL2 CCS JAK2 TNR ABTB3 KCNMB4 FGFR1 METTL24 FKBP5 TEKT1 CDC42BPA RASGRP3 CGNL1 FAM193A EPB41 RFT1 HOMER1 PARP8 TMC3 CTDNEP1 ALG6 PPP2R2A HS6ST3 NOL6 PCDH7 DACH2 CCDC57 PLEKHH1 TEAD1 CAPZA2 OPA1 RBM19 CPNE4 VTA1 DRP2 KMT2A JAKMIP2 NTF3 CNIH4 SOX6 MTUS1 SLC9A7 ECHDC1 SPECC1 MGMT IHO1 PIK3R6 SLCO1C1 OLA1 SLC22A16 UBN2 APOO GAS2 EXOC2 NKAIN3 RGS17 SERINC5 LIFR PSMB1 KIAA1549L ELOVL6 OPRM1 GTSE1 RBFOX1 PRKD3 HHLA2 RAD54L2 ADAMTSL1 EDA ENOX1 WDFY4 KSR2 WDR76 DYNC2LI1 PRKG1 POLE SEZ6L BRINP1 NPEPPS HK3 H6PD TRAPPC9 TNFRSF21 IL6R TBC1D19 DNAJC6 SCARB1 REV3L FRMD3 ITGAM COPG2 CRB1 ARPIN MYO5C NOL11 ADAMTS6 HECW2 PLEKHA4 DLG2 ABCD3 CFAP61 LTN1 ST8SIA6 PDE7A EEF2K CSNK1D UNC13C GLYAT HPS3 RRAGD TANGO6 MARCHF1 EPHA6 ASH1L RALGPS1 DOCK4 CSGALNACT1 HTT PDE4B KDM1B EPHX2 CORO1C CDK8 LRMDA PARD3 DIAPH3 MAP2K2 XPNPEP3 RGS7 THBS2 MARCHF10 VMP1 CAPN2 ETNPPL TMEM71 DNAJC17 DOCK1 GAPVD1 FBXL7 RO60 NCAM1 SLCO3A1 IFT56 CPSF2 WDR49 RCN3 CDH1 NWD2 MFHAS1 LRRC9 PHKA1 NBAS BCL7A NEURL1 ZFP1 LDLRAD3 ARHGAP19 TSPAN15 MAP3K20 VPS13C ACADSB LRCH3 KIF16B MKRN2 SPAG17 NAA15 CCSER1 NLGN1 GPR176 EFHB UBE2G1 PAPSS1 POLR1E NDRG3 SYNE3 MAP6 DEUP1 PARVB CFAP299 CERS6 PKHD1L1 PHLDA1 TENM1 XYLT1 RNF220 ELK3 GARRE1 GPR39 ADCY2 NEK1 INPP5D NFATC3 ADGRF3 ERG KCNQ3 CABLES1 ACSL1 ZNF354B GIPC2 NSF NDUFAF1 MAML1 PRICKLE2 SGIP1 FAM133B ANKRD28 AFAP1L1 SYT1 GANC MAOB RAB7A SGCD TTC39B KBTBD6 HACL1 WDPCP GALNTL6 ADGRF1 SLC25A31 CYSLTR1 USHBP1 COL22A1 PTPRR ZHX2 MCF2L2 PRRG1 CADM2 MGRN1 CSNK1G1 MACROD2 RGS6 MPPED1 SAMD8 RAB3C CDC14A ARNT CELSR1 RPN1 MLLT10 GRM5 PARD6G ANKS3 PCDH9 GNB4 UVRAG AKR1D1 DTL CCDC73 SNTG1 GLIS1 ABCA4 VPS39 TP53BP2 PPP6C TLCD4 RABIF ZMYND8 DLGAP4 POLN UBE3C BUD13 VPS51 DOCK10 FPGS BOLL GPT2 CFAP99 FAM135B GPAT3 RAB3GAP2 RPS6KA6 FHIT KDM3B TRIM35 MPZL1 ANO6 GRID2 SBDS SAMD5 POLR2G TRPM3 PTPRG ROR1 GMPR2 DLEC1 PAQR8 CACNB2 KY TMEM50B NDE1 LRRC1 MYO5B BRAP RNF2 CCDC175 DLC1 MCOLN2 PPM1H PLCB4 DCLK2 LRRC2 ARHGAP27 MECOM ZNF362 TNC FRMPD3 GPC3 C2 IPPK SAXO1 PPM1L LYPD6 RBMS3 ELN LGMN LYRM7 ZMAT2 COL4A1 TMC2 KCNAB1 PRKACB NALCN NCK2 BTD ZMYM4 ZPR1 BMAL2 SRBD1 HAO1 SGK3 C1orf185 ITGAE CA10 PUS7 BRINP2 RASGRF2 PCCA PTPN2 ABI1 PAK2 FANCC ZC3H18 STAC2 TESK2 CTCF CD274 SLK GRM1 FHIP1A HDX AFF3 CERKL CAMK2D PEAK1 HDAC4 ATOSA EVC RIOK1 TUSC3 HS2ST1 PRLR XYLB SNX14 PHACTR2 SLCO5A1 MEIS1 FOCAD RPH3A PCSK2 HMBOX1 MGAT5 SLC44A1 VSNL1 DNAH10 RAMP3 SATB1 UBE2A TRPC4 TBC1D22B MLF1 FAM91A1 ACTR5 LHPP FRMD4A CDH6 TNIP2 WARS2 KIF26B PLXNA4 NDUFS4 ESRRG USP48 TANC2 FSIP1 JCHAIN EXOC6B MUC13 DAB1 MSRA PTPN4 TUT4 PPP6R2 CHMP2B ACAT2 M6PR TMEM164 PAFAH1B1 MDH2 CLIC6 CDS1 CLSTN2 POMP CDH13 RIMS2 ZMAT3 PPME1 STRADA FAM20A RGCC GNAQ AFF1 FLNB LRRIQ3 DKKL1 SLC15A4 CTIF ABCC8 DLD SYNE2 SLC7A9 TMEM150C MYO10 PTPN1 TMEM154 STMN4 TMEM132B DNAH17 PIK3CB FAM117A GADL1 PLXDC2 PDZRN4 CDH12 LMF1 NR5A2 RB1 RBPMS CFAP52 STXBP1 CACNA2D3 TMEM47 DCT PPARG PKHD1 SANBR CLCN4 ACAA1 DOCK7 SOX5 UNC5C KCNMB2 ROBO2 TMEM245 SNX2 CDKL1 NEK7 TDRD7 ADAMTS18 CDKL4 PTGER3 CEP131 SEMA6D LOXL2 KIF9 CDCA2 NOX1 GPN2 DPP10 DIAPH1 EPHB1 FERMT1 IFT80 ARHGAP24 AMBRA1 ARSD KLRG1 DIP2C MAN1A1 ZW10 ADGRF5 DNAJC5B SHROOM4 KCNQ5 RAB17 SLC45A2 EDARADD SUMF1 FAM120A ATP7A NEK6 RAB39A GRIK3 CDC25B ARMH3 C14orf39 INPP4B FAM222B NTM CRMP1 POLR2B DNAJC2 ELOVL7 PLD5 LAMA1 OPALIN EPSTI1 ZSWIM5 SMYD3 ADAM32 GLIS3 TNXB NAMPT BCL2L13 DYNC2I2 PDSS2 MEF2C SUDS3 PDCD1LG2 EFCAB10 CARD11 DIS3L2 MARS1 INVS IL1RAPL2 CLMN RHOH STXBP6 ERMARD C7orf57 GPC5 FRMPD4 SPSB4 IL1RAPL1 RTN1 NDFIP2 USP8 MEGF6 TEFM ZFPM2 NAF1 RDH11 ZBTB37 CPNE8 FNBP1 GLRA2 HSD17B11 SHOC2 SPOCK1 STK4 HUNK XIRP2 SCAPER ABLIM1 SPINK5 THRB PNPLA8 ABCB8 COL28A1 NRXN1 CNIH3 ENTHD1 C3 IFNLR1 SIL1 PDGFRB SIPA1L3 ZWILCH MX2 FHAD1 SLC37A3 SNX10 CARS1 DAP TMEM181 PSD3 FCHSD2 SYCN ZNF713 CAB39 GRB14 CHCHD6 TET1 FRMPD2 MYO18B TTLL5 GMDS NRAP ABL1 CYB5R4 TPST1 ARHGAP15 PRDM4 TMTC2 SLC4A5 C16orf78 ANTXR1 SETBP1 HLCS TGS1 CEP112 FADS2 CNKSR2 MRPL13 SLC24A3 TRPM2 APH1B ACTN1 RANBP6 CPEB3 ZNF644 OSBPL8 GABRR2 NFE2L3 NEBL PAH ADAMTS12 STPG2 DPP6 ANKRD6 SRR PTPRM FRAS1 SLC25A12 ADAM23 SLC1A2 RAB6B SPEF2 PLA2G6 TERB2 VPS13B PSMC4 ATP6V1A DRC11 RBM27 XKR8 ZNF18 ANKRD17 SMC1A PFKFB1 CTBP2 KCNH8 MDN1 CD5 CENPI CLPX ATP6V1C1 RIBC1 QTGAL PDE11A GARS1 XKR4 CCDC171 DROSHA TAFA1 FAT2 DYM UST SLC23A2 PJA2 LRRC63 ING5 EBF1 TMOD2 KDM5B DNAJC3 CEP85L GALR2 MAP2K5 PANX1 NPFFR1 VWA8 TBC1D22A AKT3 LAS1L ZNF793 SNTB1 SPTA1 TNFSF13B KDF1 IST1 DCDC2C P2RX7 B4GALNT3 ITGA9 SLC5A9 LHFPL4 IMMP2L SLC13A1 MED17 STPG1 HIP1 C10orf143 TOGARAM2 PARP16 TRIM67 C14orf132 AIMP1 FAM133A RYR2 KIT FAM135A INTS6L SPTLC3 ABCC1 ADCY5 NBEA SNX4 TTC4 MYBPC1 CPPED1 KMT2C TEX11 SHC4 AGBL3 MAGI2 TNS3 HNF4A RNF111 RNF130 SPINK8 PDE4A PAGR1 DMD MTERF3 DSCAML1 PREX1 CEP350 FER ZC3H12B ERO1B ARHGAP18 CPZ SH3KBP1 DNAJC11 KATNIP PCDHB7 CDYL EPB41L4A MALRD1 MGA MB21D2 STK24 TRIM44 TMEM138 VAT1L GALNT5 KRT20 HELB DEF6 SWAP70 NDFIP1 PSMF1 STAT2 KCNH5 TTC28 SPRYD7 CACNA2D2 ANKRD13C ADAMTS16 STIM1 ZNF536 CAT AXIN1 TPK1 TMEM132D R3HDM1 ARHGAP44 PTGES3L ARPC1B ARFGAP3 LGALS13 PPP2R2B GTF2I BACH2 CHRNA4 SVOPL LAMC3 SVOP ATG5 OTOA ZCCHC4 SLC44A5 PDE4D TPCN2 NALF1 FMN1 SYT16 MLH1 VANGL1 EVC2 ADGRG7 TNS1 CFAP46 TINAG VEGFC LARS1 NAALADL2 TNNT3 VAV2 CDK6 ADCY10 PPA2 TBC1D5 IL10RB WDR19 CACHD1 BTRC EFNB2 PDK3 ASNS SLC6A15 AASS PAN2 PON1 SRD5A2 TPX2 SUN3 TTC16 ITSN1 OMA1 CSTF3 SLC26A2 ATP10B HNRNPLL PHF20 SASH1 TBC1D2 PADI4 STRA8 GBE1 BANF2 GRIK4 LRGUK CLRN3 IKZF3 JAM2 AKAP10 MED27 CA6 TLL2 TTBK2 SEPTIN9 CAMKMT KIAA0513 CFAP69 MCC NEXMIF ARHGAP39 LTBP2 POT1 TOM1L1 NEB MAP3K4 ZP2 STK33 DOK6 TNFAIP8 ANKS1B NWD1 ATG10 CLNK STAMBPL1 ANKRD16 LRP2 ARSG DENND2A PLIN4 DRC10 AGO3 WDR70 EHBP1L1 CRTAP FBXO7 LARP4 MAP4K4 USP43 SORCS3 TPMT DCAF6 HHAT UBR1 NRP2 ARFGEF3 FANCA RNF121 ZNF521 CORIN EXTL3 TMPRSS3 PI4KB JMY DNAJC24 CYLC1 UGGT2 GCH1 OXCT1 DMXL2 TTC17 TNRC6B PIP5K1B AKIRIN1 COLGALT2 C12orf75 SPON1 PDE8B GFOD2 LNPEP GABRB1 A1CF HEPHL1 ZBTB5 CUL1 KIAA0825 BMPR1B KRT7 CHRNA5 RGS9 PELI1 B4GALT7 ACBD6 ALCAM RYR1 SPAG16 PIEZO2 MTMR7 FAAP100 SETD5 PAAF1 IL16 MED25 GRK5 ASPH HMCN1 ACP3 EXD2 WDR64 SLC25A19 SCD5 BCR SOCS6 APBB2 MATR3 SYT9 ZRANB3 DTD1 TOX2 SHOC1 IGFBP7 CIZ1 BIRC6 PTPN14 MED7 HPS1 PRR16 ATG7 ST3GAL3 IFT81 CDKAL1 PPFIA2 TRMT1L MTHFD1L MTMR3 CERS4 PLEKHA7 PLEKHO2 ZDHHC14 DDHD1 AFF2 LIPC MRS2 CRYBG3 RHOBTB3 PLCXD3 RBKS BICDL1 OPTN CAP2 RPN2 LMOD3 JAM3 AADAT CEP128 CFAP77 DSG4 RGS21 TPD52L1 KCNIP4 TBCE AIG1 ME1 TBX19 ESD BTAF1 HADH RAD51B NTNG1 PBDC1 TERB1 WDR11 KCNMA1 RAB27A ERC1 HTR4 GALNTL5 ACE2 MEI1 COL19A1 NSUN6 NAV1 KPNA6 FAM124A TRPM7 ZNF510 GEMIN5 MTCL1 APC ARHGEF37 DDX46 NSD1 FAM13B UBE2R2 MTSS1 MCTP1 ZPBP BTK RETREG3 SPATA17 SPATA1 IFNGR2 PDGFD PRCP SH3BP5 NCAPD3 SMC1B ASIC2 CPA6 GABRA3 SV2C PRKN RLBP1 ADCY3 CYTH4 SHC3 ARMC2 WFDC1 REEP1 SCNN1B GPD2 CASK SRGAP1 FAM13A MEGF11 KYNU THSD1 FCRL6 PIH1D2 APBA1 GRM8 PTDSS1 ARSJ FOXJ3 SLC39A9 MAPK10 WASHC3 DSCAM PLCG2 G3BP2 KCNIP1 IPO9 PALS2 EPM2A GABRB3 CRADD ASIC1 ADH7 SUFU MED12 IQGAP2 ST8SIA1 SFMBT2 GRK6 TMEM42 BBS9 RAI14 SYT13 APTX COL14A1 LAMB4 PARD3B SDC1 ABCA13 GRK7 RPTOR MROH7 ASCC1 PALM2AKAP2 SLC12A2 STRAP DGKB MRPL3 HS3ST4 LRRC39 PDLIM5 NUP210L TTC12 NCKAP5 TBC1D32 RALYL TMPRSS15 DIAPH2 ST6GAL2 SGPP2 ATE1 SEPTIN1 LGI2 P3H3 RABEP1 CGA PATJ HLA-DRA SORCS2 ALDH18A1 TCF7L2 RAB7B AGL MAGI3 MKNK1 TRNAU1AP TTC7B JMJD1C FBXO16 TTLL7 ELAPOR2 OAS2 SMAP1 FANK1 ACAD11 SDK1 PLA2G4A OSBPL9 ENOPH1 NUP214 ATXN7 ARID4B PITPNA PLCB1 ZNF404 FBXL20 SYTL5 NLRC5 ATRX COL6A5 PRIM2 TENM3 KPNA1 GRB10 EIF2B2 CDH10 NAALADL1 TTLL1 SLC30A7 ADAM33 ITGB5 NUP98 ZMYM5 WNK3 BRCC3 SRCIN1 MSN ASXL2 TBL1XR1 CEMIP2 TACR1 ANO1 DNAH9 DGAT2L6 CPQ SUSD4 CHST8 ZNHIT3 SGCZ JAKMIP3 ECT2L CLEC16A CLCN5 IL27RA RUFY2 FRK CALU NRCAM SEC14L2 OTOF SLC25A15 SLF2 CLCN3 WDR72 MMP24 USF3 DPYD GDAP1L1 TMEM225B PIBF1 MYT1L ATXN10 SLC20A2 GABRG3 ATP2C1 CYFIP2 CECR2 THSD4 ATP5F1C FANCI POMGNT1 RORB ITGA10 ADNP2 ACSL5 MELK PRKCE PLPPR1 COL4A5 AVL9 TRMT10B TRAF5 CFAP20DC GSG1L CDH4 DNAH14 EVA1A MTMR2 ADAM28 FHOD3 LRFN5 STEAP1 EPC2 OBSCN WDR35 GHITM FAM20B EVL P4HA1 FARP1 SINHCAF SPHKAP FGF20 MROH5 PPP3CC ASB18 LRRC7 STXBP5 PDE10A SETDB2 VIPR2 FAM114A1 ARAP1 ARHGAP10 PCSK7 PTPRK SYBU KCNK9 AFG2A WWC1 CMKLR2 MTA3 GRAMD1B RFTN1 KCNG3 AP2B1 SLC7A5 SLIT2 RGL1 ADAMTS14 CNTNAP5 DOCK8 KTN1 ATAD1 TBC1D8 KIF3C ADGRD1 XPR1 TMCO4 ALDH7A1 BTBD9 ARHGAP23 SLC7A2 ITGB1 OPHN1 NAV3 AK5 PIP5K1C SLC26A9 SLMAP HSPA12A ZNF532 CNTN4 RCBTB1 FGD6 DDX52 SMIM34 ATP2B1 DSTYK TMCO1 HIPK3 KITLG NBN OVOL2 ERC2 TENM2 LPGAT1 KCNAB2 CACNA1A PLS1 LHFPL3 GLCE TRDN IK SFMBT1 FRRS1 PRMT7 NOL4 CATSPERB MARK1 NOL10 GSR GAS7 CAMK2B CAMTA1 COL6A1 TTLL11 MYBL2 ZNF569 FSTL5 MRPL45 KCNH7 SLC39A12 DYNAP PHF13 TSPEAR WDR43 AGTPBP1 OSBPL11 GPATCH2 SEC23IP GOPC GINS3 ANTXR2 TRIM13 MYH11 MID1 UTRN TAFA2 LMNTD1 NRXN3 SNX7 XRRA1 STXBP4 TEX35 TRIO XKR5 SCN3A SMURF2 DAPK1 DHX32 NPVF EBF4 MYO1B PRKD1 CYLC2 ZMYND11 LRP11 MBOAT1 DDX4 LRRC8C OPCML RPS6KA5 MYO7A MCMBP NAA25 RPS6KB2 MTHFD1 EIF4G3 GPRASP2 TBCB CEMIP C12orf56 SMURF1 KLHL27 ZZZ3 CERK RXRA CAMK1D PACRG CFAP45 PDE3B SEPTIN7 PRORP ARHGEF28 NAP1L2 DECR1 GEMIN2 PRDM5 NARS2 HOMER2 CDH22 VWA3B TMC7 ZNF577 FUT2 PPP6R3 TACC2 CNBD1 TPRG1 RPRD2 SDC2 SCN7A NFE2L2 ENTREP2 INTS7 ZNF394 TNFRSF19 EIF2AK3 PHACTR1 CYRIA UNC5D SF3A3 GXYLT2 OCLN SEPTIN11 SCGB3A2 ATXN1 FGGY KRTAP21-1 SLC35F1 TRAK2 ITPRID1 MTUS2 REC114 SEMA3C ZNF143 KIAA1217 APBB1IP PRKDC STAC DYSF CCDC141 SOX30 CLASP1 RETREG1 IGSF21 LRP1B CFAP161 NTN4 RPS6KC1 NRG3 CPT2 NRDE2 CTPS2 POLR1A ZNF804A GRHL2 MAP3K19 GRIN2C ELL SCFD2 PDIA5 SFXN5

Column: 40104_2023_984_MOESM2_ESM.xlsx-S15-Unnamed_2
Genes (57): P2RY4 MSN FOXR2 MAGEH1 HEPH PAGE2B USP51 KIF4A PHF8 TSPYL2 KDM5C YIPF6 EFNB1 AMER1 GPR173 SPIN3 TSR2 ARR3 AWAT2 KLF8 GNL3L DLG3 MAGED1 PFKFB1 LAS1L TRO VSIG4 OTUD6A MTMR8 PJA1 KANTR DGAT2L6 EDA TEX11 HSD17B10 AR IQSEC2 FGD1 RRAGB PDZD11 ZC4H2 GDPD2 FAM120C STARD8 NBDY RIBC1 UBQLN2 ALAS2 NALF2 SMC1A ASB12 WNK3 SPIN4 OPHN1 ZC3H12B APEX2 HUWE1
